Paper: PMC5677193
Gene lists read by software from the paper's tables and supplementary files (Rummagene). Names were converted to human gene symbols, whatever the organism studied; row order is not kept.

Column: WJG-23-7265.nxml--Gene_s_of_interest
Caption: that achieved a nominal level of significance with adverse events are shown in Table **3**  Inflammatory bowel disease-associated single nucleotide polymorphisms associated with different type of adverse eventsSPRED2GNA12TMEM174, FOXD1HLA-DRB1SMIM20, RBPJZNF365ADCY3CHSY2, HINT1ERAP2PARD3PREPERC1
Genes (9): ADCY3, ERAP2, ERC1, GNA12, HLA-DRB1, PARD3, PREP, SPRED2, ZNF365
